Paper: PMC10017164
Source: Rummagene, which extracts columns of genes from supplementary tables. Genes are given as human symbols even where the study used another organism, and not in the table's order.

Column: ad-14-2-261.nxml--Receptor
Caption: the BA metabolism-related genes was disturbed compared with that in the nonfailing healthy donors (**Table 3**)  Expression of regulatory genes and related receptors during BA synthesis and metabolism in DCM and HCM patients based on the accession number GSE141910 from the NCBI GEO database (www.ncbi.nlm.nih.gov/geo)/NR1I2NR1H3GPBAR1KCNMA1KCNMB1KCNMB2KCNMB3KCNMB4
Genes (6): VDR GPBAR1 MBTPS1 NR1I2 KNG1 NR1H4

Column: ad-14-2-261.nxml--Gene_symbol
Genes (14): GPBAR1 S1PR3 S1PR1 S1PR4 S1PR2 S1PR5 CYP8B1 FXR2 FXR1 CYP7A1 VDR CYP27A1 CYP7B1 NR1I2

Column: ad-14-2-261.nxml--Gene_name
Genes (8): KCNMB2 NR1H3 KCNMB1 GPBAR1 KCNMB3 KCNMA1 NR1I2 KCNMB4
